Paper: PMC9311065
Source: Rummagene, which extracts columns of genes from supplementary tables. Genes are given as human symbols even where the study used another organism, and not in the table's order.

Column: IJC-151-138-s003.xlsx-120_gene_NPA_signature-Table_S5_Platelet_gene-free_specific_NPA_signature_as_opposed_to_the_remaining_neutrophil_clusters
Caption: based on the 120 specific upregulated genes in NPA compared to platelet cluster (Table **S5**)  Table S5 Platelet gene‐free specific NPA signature as opposed to the remaining neutrophil clusters  Click here for additional data file
Genes (117): VAPA, LILRA2, ANP32A, NEDD9, PCSK7, PAK2, LILRB3, TSC22D4, PADI4, RPL27A, ZNF397, IL10RB, FFAR2, FKBP5, RPL34, RAB5B, KIAA1328, S100P, MAPK1, MME, SUPT4H1, MIGA1, NMNAT1, CYP4F3, TSPO, ZNF106, ACAP2, N4BP2L2, GTF2I, EEF1A1, GNAI2, TXNIP, ALOX5, RAB27A, IRS2, MBOAT7, IFITM3, PLXNC1, USP10, CSF2RB, C19orf47, RGS19, SLAMF6, CDA, TPT1, ATP6V1A, PTRH1, RTN3, ADD3, ADAR, KLF2, CRISPLD2, MDM4, NXPE3, CKLF, LRRC25, B4GALT5, TMBIM6, FLOT2, RBBP5, CXCR2, HNRNPA2B1, MT-CO2, ANXA11, CCNI, RPL41, YY1, SELPLG, TAOK3, RPLP1, GPR155, MSN, STAG2, FTH1, TMUB2, CFL1, C2orf15, TXN, NFATC2IP, RAB5IF, FAU, FOS, TRIM41, EIF1, SPI1, ALOX5AP, G6PD, SPATS2, PGD, RAP1A, MGAM, MT-ATP8, STK10, CYLD, RBPJ, CYSLTR1, IDH2, CTSD, GRN, HMGB2, SPAG9, RAB3D, HSPA1A, TSC22D3, GPR82, SARAF, VASP, DDX17, S100A9, RFLNB, PYGL, MMP9, MT-CO3, IFRD1, S100A12, ADGRE2, RAC2

Column: IJC-151-138-s005.xlsx-Neu7_markers_txt-Table_S4_List_of_upregulated_genes_in_Neu_5_as_compared_to_all_other_leukocytes
Caption: (version 1.0.2) was used to get the union of upregulated genes (Figure 4B; Table **S4**)  Table S4 List of upregulated genes in Neu 5 as compared to all other leukocytes  Click here for additional data file
Genes (102): H3-3B, ZYX, ANXA11, FOS, FCGR3B, LAPTM5, SDCBP, CXCR2, CSF3R, MNDA, SKAP2, BASP1, OAZ2, CDA, RAP1A, ZFP36, LILRB3, MCL1, MSL1, TSC22D3, IFITM2, SLC11A1, ARHGAP9, SMAP2, IDH2, CPPED1, DUSP1, NRGN, MMP25, LRRC25, VASP, GPSM3, RNASET2, CEBPB, STX3, S100P, RAB31, RIPOR2, ERGIC1, RGS2, NINJ1, UBE2B, MSRB1, IFITM3, ACTN1, TALDO1, CLEC4E, FTL, CXCR1, PTRH1, MXD1, OAZ1, YPEL3, IGF2R, PF4, NADK, SLAMF6, NCOA4, CACNB4, ICAM3, ACSL1, FTH1, UBALD2, PTEN, HLA-E, USP10, MTPN, SOD2, RNF130, LYN, NCF1, CYP4F3, ABTB1, STAT3, AQP9, GTF2I, LITAF, XPO6, IRS2, RTN3, S100A11, MARCKS, VSIR, MBOAT7, PPBP, ANP32A, SLC25A37, BAZ2B, PRKCB, TLN1, FMNL1, TAGLN2, PHC2, MYADM, ADAM8, SAT1, EVI2B, SERPINA1, FFAR2, SEC14L1, FPR1, NAMPT

Column: IJC-151-138-s006.xlsx-Table_S3_txt-Table_S3_List_of_upregulated_genes_in_free_platelet_cluster_as_compared_to_all_other_leukocytes
Caption: specificity of this signature. Looking at the gene level, PF4, PPBP and NRGN (Table **S3**)  Table S3 List of upregulated genes in free platelet cluster as compared to all other leukocytes  Click here for additional data file
Genes (273): GSN, PPBP, LTBP1, NT5C3A, MOB1A, RAB32, GNAQ, H2BC21, CAPNS1, NCK2, UCP2, BCL2L1, TMEM50A, RBBP6, LDLRAP1, PYCR2, GAPDH, GNAZ, PARVB, ITGA2B, CD226, PLA2G12A, ACTN1, MARCHF2, SLC2A3, AKAP19, MT-ATP6, CD63, VCL, CTTN, RUFY1, CAPN1, IQGAP2, EMC3, CTDSPL, TMSB4X, AP2M1, SEC14L1, GNAS, LGALS12, DNAJB6, SMOX, TAGLN2, PIP4K2A, MGAT4B, ACTB, EHD3, WIPF1, ALOX12, MTPN, MAP3K7CL, NAP1L1, FYB1, SEPTIN5, MYL6, BEX3, SQSTM1, ARHGAP21, RAB27B, RASGRP2, ESAM, RASA3, UQCRH, ARL6IP5, USF2, CAPZB, PDCD10, MT-ND1, ARPC4, RAP1B, PTMA, MT-ND2, SNN, PDZK1IP1, PTPN12, H3-3A, GSTO1, LIMS1, LMNA, ITGB5, TGFB1, HACD4, SH3BGRL3, CDKN2D, ZNF185, MT-ND5, ADIPOR1, STK24, MTURN, MGLL, SAT1, SLA2, MT-CYB, KCTD20, ARF1, FXYD5, F11R, DIAPH1, MFSD1, MT-ND3, TPM4, MFAP3L, AMD1, LAMTOR1, CMIP, RSU1, STON2, CLEC1B, OAZ1, SCN1B, ARPC1B, GAS2L1, YWHAH, CYB5R3, DAPP1, PTPN18, TSPAN33, TUBA4B, MYLK, TUBA8, PEAR1, MYL9, STOM, ANO6, H2AC6, PGRMC1, FAXDC2, INAFM2, TMBIM1, PTPRJ, EIF2AK1, CCL5, TUBA4A, SRP14, BIN2, PRKCB, TIMP1, MT-CO1, CLDN5, NEXN, PF4, MT-ND4, SLC40A1, PKM, ABCC3, SH3BGRL, MPP1, CDK2AP1, LGALSL, TMEM140, FHL1, ELOVL7, PRDX6, GPX4, CD99, H3C10, SNCA, HLA-A, TPP1, DMTN, WBP2, TSC22D1, HDGF, SELP, CMTM5, PLEKHO1, NFE2, ZYX, GP9, ETFA, PRUNE1, CLU, GRAP2, H2BC11, YPEL5, CD9, ENDOD1, PTCRA, RAB8A, PTP4A2, TUBA1C, SPARC, FLNA, UBL4A, PTGS1, GNG11, TREML1, CALM3, CAVIN2, HMGB1, TPM3, MBNL1, PLEK, TPM1, TMEM40, ATP6V0E1, RGS10, H2AJ, ITGB1, DYNLL1, PARK7, RNF11, SH3BGRL2, MAPRE2, TPST2, PPP3R1, ODC1, TLK1, OST4, CALM1, SNRPN, R3HDM4, RGS18, CTSA, PCSK6, WDR1, GFI1B, CORO1C, YWHAZ, KIF2A, SNAP23, RHOA, GPX1, ASAH1, MT-ND4L, PPIA, AQP10, CCDC92, SERF2, TLN1, ABLIM3, ACTG1, FERMT3, UBB, THBS1, PPDPF, TUBB1, RAB37, PF4V1, DAB2, RAP2B, SLC44A2, MYL12A, MPIG6B, CERS2, EIF4G2, PDLIM1, NRGN, CAPZA2, SPINT2, CCND3, FKBP1A, ARHGAP18, TUBA1B, F13A1, HLA-E, MMD, APP, TAL1, MYH9, MAX, PRKAR2B, SMIM3, ACRBP, CARD19, NCOA4, GMPR, ILK, RAB11A, RAB1B, TRAPPC1, CDKN1A, ASAP1

Column: IJC-151-138-s004.xlsx-Sheet1-Unnamed_1
Caption: of the Raghavachari platelet signature and the “in house 11 genes” neutrophil signature (Table **S2**)  Table S2 Platelet and neutrophil‐specific signatures  Click here for additional data file
Genes (71): TSC22D1, RGS10, CTTN, MAP3K7CL, APP, RNF11, PPBP, LEPROT, SNN, NRGN, PPM1A, THBS1, H2AC6, TAX1BP3, FHL1, MLH3, ZNF185, ITGB5, RUFY1, ITGB3, SNCA, DAPP1, PRUNE1, ENDOD1, HBB, PTGS1, RYBP, TUBA4A, SPARC, CXCL5, VCL, BEX3, MPP1, HBG1, RABGAP1L, WIPF1, GNG11, PF4V1, PF4, ODC1, RSU1, MFAP3L, YPEL5, TPM1, F13A1, PRKAR2B, PGRMC1, RAB31, PRKCB, NAP1L1, KIF2A, TUBB2A, CTSA, TNFSF4, MAX, GNAS, MMD, ASAH1, EIF2AK1, PIP4K2A, H2BC21, ITGA2B, PDLIM1, HBA1, TMEM140, MYLK, CCL5, GLA, PRDX6, H3C10, PTPN12

Column: IJC-151-138-s004.xlsx-Sheet1-Unnamed_2
Caption: of the Raghavachari platelet signature and the “in house 11 genes” neutrophil signature (Table **S2**)  Table S2 Platelet and neutrophil‐specific signatures  Click here for additional data file
Genes (10): FFAR2, FPR2, CXCR2, CXCR1, KCNJ15, TNFRSF10C, CEACAM3, DYSF, MAK, SIGLEC5
